Paper: PMC12808406
Source: Rummagene, which extracts columns of genes from supplementary tables. Genes are given as human symbols even where the study used another organism, and not in the table's order.

Column: Supplementaryfile1.docx-4-Variable
Genes (31): USP15, ATP5PB, PTPN1, ECH1, SLC25A11, RAP1GDS1, MCU, CISD2, TG, NDUFB10, ACAT1, SDHA, FAM162A, CPT1A, PFDN2, ACOT13, MAPK14, CHCHD3, STOML2, HSD11B1, OLFM4, OPA1, GRK2, VPS13A, IVD, CYRIB, FDPS, ATP5PF, CNP, C1QBP, IMMT
